Paper: PMC13149549
Gene lists read by software from the paper's tables and supplementary files (Rummagene). Names were converted to human gene symbols, whatever the organism studied; row order is not kept.

Column: 41419_2026_8679_MOESM11_ESM.xlsx-siPOLR2A_vs_siNC_mRNA_diffgene-Unnamed_1
Genes (1878): FGD4 PDLIM5 OASL IFI30 KCNJ6 TENT5B MCTP2 IRAK2 KCTD20 ARHGAP26 CD1D AP3B2 TEDC2 DLL4 CMBL SLC38A11 CNKSR3 MAPT ESYT3 CORO2B RFC3 BCL2L10 SLC13A3 PSEN1 UCN SAMHD1 COLEC10 CALB1 AKAP3 CIPC SLC6A13 DSCAM VAT1L SRPK3 ZKSCAN8 PLEKHG1 CXCL11 NR0B1 DIRAS1 WNT11 PHKA1 PGRMC2 RNF144B EPB41L3 DHRS3 TESMIN C1orf198 BNC1 AMH NTF4 GAS1 FSIP1 TTC21A PDE1A MAPRE2 DYNLT2 PAFAH1B3 SLC60A1 UPF3B GDF5 CHMP7 AMDHD1 CEL MICU3 DNAJC16 ECM2 RAB44 GINS4 GATA6 HTRA3 TM4SF20 STX1B PLCXD3 TF CCDC8 CDT1 DGKG KY TRIM52 NT5DC3 CHAF1B ERICH5 RAB31 SPAG5 H3C11 PHLPP2 CIAO2A ITGB3 BUB1B TEX14 SIGIRR ELOVL7 CCDC122 STON2 GPRIN3 GATA3 ID4 TSSK3 PFKFB4 ARMCX5 CENPM CYP26C1 PTPRB LRRC8D ZCWPW2 NR4A1 PSG1 ELAPOR1 IGF1 MASP1 MYBL2 MCM3 SLC19A2 NLGN1 ADGRB3 LYNX1 DOCK4 E2F1 FZD7 HESX1 NOXRED1 TMEM26 LGI4 SHCBP1 GOLGA7 MASTL CABYR TJP2 SIRPB1 GNG2 CDCA7L EEIG1 HNRNPH2 H1-5 DPYSL4 CCNB1 BCL2L2 BCL2L2-PABPN1 CDPF1 NCAPH GADD45G HTRA4 TMEM269 SLC35F1 PBX1 PHLDA1 MYOZ1 UBE2C ARHGEF4 COL11A2 TSSK1B C1orf21 SYNPO2L RPL29 NUBP1 ORMDL3 PPP1R26 C11orf91 LEAP2 FBXW10 NDFIP2 ZNF454 RUMY3 FAM229A ADRA2C ADAP2 PCLAF CH25H TGM2 GUCA1B TTK ZNF253 ORC1 PATJ H2AC14 CDX1 NPY KLB ASIC2 ESAM NEIL3 G0S2 RAB40A OVGP1 AKR1C3 SC5D GBP4 JMJD7-PLA2G4B FANCB ZNF33A ACKR4 ACTC1 FRRS1L PGM5 H1-6 MEOX1 ANO7 CALB2 BACH2 SVIL EXPH5 H4C13 C4orf46 TRPA1 TADA1 ZRANB3 IFIT1 FAM169A LRRC38 GLT8D1 SACS ARL6 SEMA3D HRH1 BEST3 MPV17L TMEM132E UHRF1 SLC27A6 ST3GAL5 FOXE1 ARMCX6 PLA2G3 TOMM6 DIO2 H2AC16 TCP10L UQCC5 PKD1L1 SNTG2 SMC1A ANP32E FJX1 PPP1R14A MMRN2 STPG2 IFITM10 HELLS CCDC62 GPRASP2 KDM6B TRIM73 ASNSD1 RAD51AP1 OR5P3 CYTH4 AGO1 ATOH7 H3C15 LIN7B RGS20 TAGLN3 ADCY5 RCAN3 ZGLP1 CDC42SE1 P2RX1 GINS1 SEL1L2 FAM184B SBSPON BMI1 HOXC5 ARHGAP28 H1-1 SH3TC2 UPB1 CENPS GUCY1B1 KANK3 PCDHA13 UAP1L1 CPAMD8 AQP1 LMCD1 GORASP1 INHBB ZMYND12 ZNF730 FGFR3 MCOLN3 KLHL23 STX16 CHST11 P2RX7 PAQR8 MMP11 COLEC12 GPR35 SHC3 OR1L8 SNAP25 DUSP1 PTH1R ABHD14A-ACY1 HSD17B14 NNMT H2BC14 ZNF695 ZNF696 PIDD1 TMEM253 C5orf24 KBTBD8 ALOXE3 ROR1 ANO3 INHBE PADI3 KLHL30 DDX43 RTN4RL1 PRKCH BTC H3C3 VSTM2L ZPLD1 CTAGE15 ZNF337 FAIM2 NOX4 MATN2 TMEM132B POGLUT3 GDNF LIN7A MSC IGSF23 PCDHA12 PAOX KCNK15 PRICKLE4 FYB1 ZNF418 TVP23C-CDRT4 SFXN2 FCGBP GPR37 DLL1 ATAD5 EFNB3 SPC24 C6orf52 TRIM41 BARD1 H2AC13 NIM1K SARS2 ZG16B KCNT2 CORO2A H4C2 DBNDD2 SAMD5 SLC1A3 MYOZ3 INMT SP6 MINDY2 AMIGO2 FREY1 AGT ZDHHC18 SLC16A14 ADAMTSL1 CDC25C E2F7 ZWINT STC1 H2AC12 FGF2 C3orf49 TROAP NDUFC2 PDXDC1 DIRAS2 AURKB ARHGAP5 ZNF491 TFPI2 THEMIS FBXO5 ZNF267 SLC52A1 FANCD2 APOBEC3H TNXB FOXQ1 PCDHB7 PLK4 CFB ARHGAP40 ASF1B MFAP5 ZNF367 PAPLN POU2F2 AKR1B1 XKRX ZP3 LSMEM1 ZNF331 MFSD2B MAD1L1 TINAGL1 TSPAN11 CDKN2C MSLN NKRF TRAPPC2 SPC25 TENM2 PHYH BLOC1S6 SAPCD2 ASTE1 SIK1 DAG1 DACH1 GDF15 ARHGAP11A OLR1 LYPD6 NRXN3 KCNS1 CKAP2L SYT16 RFX8 LMTK1 BPI CLDN14 EGR2 KIF24 COL7A1 C1GALT1C1L CENPW FBXO10 FDXR GDPD1 NYAP1 FAM228A ALDH1A1 CTAGE8 LIPC CD4 RASAL3 SLC38A4 SASS6 LDLRAD2 PIK3AP1 LY75-CD302 USP2 LIPA PRR22 CXCL2 SLC26A6 CYB5B HMOX1 TNFRSF10A SIGLEC15 ALDH5A1 APLN ISM1 SNX32 PTGS2 COL8A1 JRK C14orf132 LPAR4 BCL2L1 NCAPG2 ZNF791 PRKX TMC7 ADGRV1 PLAU MGAT3 NDC80 NEU1 POTEE PTCH2 ZNF639 CGB8 MPP7 ANKEF1 CTNNAL1 APOE LRRC43 TSPAN31 CDCA5 ZFPM2 BTBD16 TMEM144 ZNF724 SYCP1 AKAP5 WNT9A TMEM141 ERP27 H4C9 SLC10A6 PLEKHA2 EFNA5 SH3PXD2B ACOT12 CFAP20DC EPHA3 MLLT3 FRMD5 SMO MCF2L2 BBOF1 ZNF219 SMAD9 GPRC5C LHX9 AKR1B10 ITGB8 H4C11 CASP12 CLIC2 PCDH18 YWHAB PDE1C TMEM164 NOG STMN2 KIAA1755 APOBEC3B OPRD1 LTB4R PSG2 SLC39A1 GFRA1 H3C1 ATP2A3 H1-4 TMEM123 TTC9 DNAI3 ORC6 ADAM8 H3C14 AKR1C1 IGFBP5 KCTD14 BAIAP2 PLBD1 UPP1 CTSS DLK2 SUOX SH3BP5L MMP1 NINJ2 TLCD4 NPIPA7 ACSL4 REEP1 PKIA CDH15 ESRRA CD200 HAUS8 IGFBPL1 ACER2 H3C6 ZNF432 H2BC3 RSPH14 TTC39A MYRF VWA5A TM4SF19 TIMP3 GINS3 ODAD2 ITPRIPL1 CYP2S1 CNTN1 CLCN4 CA11 IL13RA2 PDZD4 RFC4 DNAH12 GRN ORAI3 RUBCNL CLEC14A FOS CFAP96 VBP1 ARHGAP22 FLVCR2 MEF2B FABP3 SDCBP2 DPT TRPC3 H2BC9 MITF ADRA1B FZD4 HSPA4L SORBS1 INPP5D PATL2 DNM3 TXK NCALD MATCAP2 GNMT DEPDC1B CCDC30 PI16 RHEBL1 GUCY1A1 MEOX2 ANXA9 ANGPTL1 FADS2 YTHDF2 DYSF ADAMTSL2 RCC1 H3C7 DOK3 RBMS2 MARCKS CEP55 RGL4 SRGAP3 MCM6 CXCL1 TMEM154 CFHR3 CCDC3 UNC79 C19orf18 CCNO DMC1 CCNB2 CBLL1 RASA4B EPHX4 ERCC6L OSGIN1 PHTF2 RFX7 CPAP RLN1 RASL11A PDGFRL TM7SF2 VAC14 PHACTR1 IL33 GLDN EPB41L4A MEA1 BORCS5 ADRB2 MDM4 SLC25A21 ASB18 RCAN1 MYOCD ANGPT1 AGBL3 RASGRP1 H2BC13 CYGB DTL LCP1 PTGER3 PRIM1 RPL15 NHLH1 KIF11 ADAM11 GPLD1 RET RASEF RSPO3 KIF4A CYFIP2 CPNE7 GOLGA8M HMMR SNX27 ZNF672 RASA4 THSD7B CDC50A ANKRD18B TEX35 AUTS2 SAXO4 FKBP7 ERBB3 CHMP4A DOK6 HSD11B1 RAB7B MYO5C GTSE1 CRYBA1 GIPC2 RASD2 LANCL3 IGSF5 KLLN PIMREG CCDC154 SAR1A SYNJ2BP-COX16 ALDH1L1 IL1B LCE1F ERN1 H3C13 SLC16A6 CDC50B PCNP EFCAB13 ARSK PCDHGC3 CFAP58 NR1I2 CXADR PLEKHG6 TBX15 GRHL3 SYN3 NUF2 IL24 RPP25 ZNF264 RIBC1 DOCK3 ID2 CDK19 CCDC183 RAP1GAP FHAD1 PITX2 PIGV SOD2 SULF2 KRT7 CLCA2 ESPNL TMEM178B C2 DDAH1 CNIH3 DENND2A KL ZNF133 CYP2C8 SOHLH2 CFL1 RAB4A PALMD PLAC8 ULBP1 SKA3 OR2AG2 ASAH2 CAMK2B PRRX2 TMC6 IFI44L ARL6IP6 DCLRE1B SSX2IP GNPDA1 MYCBPAP RFESD RDH10 RAPGEFL1 DGKI PMF1 SRP9 TCF20 LLPH DRD1 CLCN2 TSGA10 PPM1J PLPP4 PTX3 TMEM92 LPP TEX29 NCF2 DOK7 DNAH6 RBL1 C1QTNF4 TNIP3 TRPM2 PBK CHRM2 COL1A2 GEM MRI1 RFC5 SAMD3 MN1 CALML6 CD36 SLC8A1 REPIN1 B3GALT1 MYC TNFRSF10C SOX9 H2AC8 STAC POC1B-GALNT4 CEMIP MROH6 SLC37A2 CD24 C21orf58 IL21R CPEB1 BAMBI CLDN15 CAPNS2 ID3 CPA4 KCNQ3 HOXA13 SLC4A11 TAS2R9 MGARP TAFA5 ANKRD2 BEX1 MYPN OTUD7A TRIM59 C1orf50 ZNF254 ZNF502 PLD1 SLCO2A1 MYCT1 RGMA DNAJC22 KCNAB2 KLF7 MYO15A PLPPR4 KRT81 GHR TXLNB NXPH3 ATP8A1 CSF2RB ATG16L2 ABHD5 SORCS2 SP9 SLC14A1 ANGPT2 TMEM229B CHSY3 MKI67 ANK3 RAB1A BORCS8-MEF2B CLGN RASSF7 ANKRD11 PILRA PRPS1 MSANTD3-TMEFF1 SERPINB7 ABCA7 MAGED4 STX3 USP1 CBLN2 ART5 KLF8 CGB2 PCDHA11 GOLGA8H ARVCF INS-IGF2 ZNF843 CENPO CES3 RGS17 KRTAP1-1 ZIC1 CLEC4A GRIP1 CHI3L2 COMP SHISA2 H2AC17 PCSK6 SLC7A7 PDE4B TNFRSF10B CALD1 TBC1D4 PDZD2 TMIGD3 ZNF385C FRY LRIG3 TBC1D3K CDC42BPG WDR76 GPR78 SYNPO2 HMCN2 IFITM3 PTPRQ NPTX1 BMP6 RNF157 MCF2 PCLO DSP PITPNM3 SAXO2 KRT18 FOSL1 LBX2 ITGA2 TIAM2 H4C1 ENPP5 CCDC150 SSR1 RACGAP1 HR HMGCS1 PHF24 GRIA4 KLF2 H4C3 VEGFD MUC15 HES2 ZSCAN31 CCNA2 PLCE1 CENPU OAF PDE3A CCNE2 STX1A FBN1 RELN ZNF490 GULP1 NCAPG HMCN1 TDO2 FER C1QTNF3 JCHAIN LCE2A ABCA9 CAMK2A MTUS2 LDHD GJA5 IL3RA ENPP1 SH2D2A H2AC4 SEMA6A CALR CAST TFAP2E ACRV1 SIM1 KNL1 MED19 TULP1 H2AC11 OGDHL DUSP2 HAP1 BCL2L11 CUBN CHML GMNN FGFRL1 FZD8 SMIM15 FYTTD1 DEPDC1 STOX1 IGFBP3 STK38L MUC1 HMGB2 MAMSTR ANKRD1 SPINT2 ANKUB1 TMEM156 GCK CELF2 MYLIP LEF1 PAQR3 CCN2 E2F8 CCDC78 OVCH1 PYGM SLC35A3 RAB40B MEIOC DCLK2 SOX7 ELMOD1 AXDND1 ALCAM LAMB4 ACTA2 TEX9 ABCA12 A2M NECAP1 ITIH3 UST PRSS3 GDF1 AMDHD2 IGSF11 FAAH2 KCNJ15 ZNF257 KIF18B ARSJ ZSWIM5 MYH10 JAKMIP3 ATP2A1 FEZ2 THAP9 VIT TPPP CDC25A H2BC15 AARD PRR11 ZBED1 EVC H4C5 CCDC169-SOHLH2 BIRC5 EFHD1 SHC2 PLEKHG4B ZNF382 HES5 SPSB1 HPCAL1 MARCKSL1 KIF14 PSCA ELFN2 TCF19 CXCL3 CRIP2 TMEM51 CXCL16 RDH16 SMAD5 ROR2 CPT1B TMEM52B GJC2 KCTD4 OR5B21 CDC6 HMGN5 TOX DOCK8 PTGES3L-AARSD1 INKA1 CDCA8 MAST4 SMTN GPNMB LIPH MMP24OS CARHSP1 ITGB2 PLPP2 STON1-GTF2A1L ANXA8L1 FHL1 EFCAB8 RIPOR2 CENPF SNCA H2AC20 MMP14 VPS41 DIAPH3 LONRF2 BTBD3 LYNX1-SLURP2 ETV4 CT55 NEURL2 AKAP6 PGAM2 GABARAPL1 KDELR3 H2BC11 UBE2E3 KCNJ12 STK4 CNN1 ANKDD1B SDHD CHEK1 NUSAP1 SRRM3 ZNF346 PTPRC MCM7 H2AC21 MAP2K6 SDK2 OXLD1 OIP5 NDP PRICKLE1 NEU3 TPD52L1 COMMD3-BMI1 PRSS27 KRT8 RNF125 DEPP1 PGF NAP1L2 GINS2 GRIP2 FES DSCC1 ARL16 MCTP1 ARMH1 CNNM4 FIZ1 SUN3 TPX2 E2F2 ALX3 MAPKBP1 MTFR2 DPP4 APCDD1L STAU1 TOP2A ABCA8 C3orf80 CFAP70 DLGAP5 TECTA TCIM RAB3IL1 STAG3 RGS7 RARB CFAP54 GRM1 TYRP1 SCN3A ZNF556 POLR1D SELENOF TLCD4-RWDD3 LGR4 DNAI7 LYSET KCNU1 KRTAP2-3 BRIP1 ZC3H12B ANKRD31 DPY19L2 SKA1 ITGA8 TK1 DRGX LMO3 DGAT2 PRR15 CMKLR2 CACNA2D3 SLC26A7 PLCZ1 ENPEP FANCA ADM2 ANKRD24 NPIPB8 ABCA6 SFRP4 HUNK CDCP1 ALPK3 ZNF844 PIEZO2 LMOD1 ZBED3 WDR81 SLFN13 AIDA PCYOX1L SYS1 COL26A1 DNAI4 OR5P2 MAFG EIF2S3B DDX11 SLC39A11 PAWR LONRF3 IQGAP3 FGF8 LTB4R2 KCTD15 SHROOM3 WNT4 PLK3 H2BC5 CCN3 RPS29 H3C8 CRIP1 VCF2 CDH10 WHRN HOXD10 LDB2 CACYBP CD177 GPRC5A TMEM102 CTSL CENPI CXCL8 NUTM2B IFNE TSPAN2 SERTAD4 JAG1 MST1R SPAG8 CCDC27 PRC1 PDE2A ACTG2 RRM2 ADAP1 STK26 DEF8 PLP1 CCL5 BLM CD27 SYTL5 CITED2 CACNA2D4 KRI1 FABP4 FGF13 MBOAT1 GRB14 GPC4 TRIP13 GRM4 LMNB1 ANLN GCNT1 KRT14 SPACA9 CLCN7 RHCE POLQ SEC61A1 ZCWPW1 PARD6A CENPA SESN2 ATAD2 SPHKAP SLC16A12 USP53 NPTX2 DGKB CSRP2 UPK3BL1 NPAS1 SLC22A23 H4C6 CACNA1D KCND3 PMAIP1 SACK1D ANGPTL3 DISP3 DDO ALDH8A1 GPR83 BTG2 CDK1 SHTN1 ANAPC13 CD34 TTLL9 TMEM107 NSG2 IP6K3 IQCM DUSP4 DNAJC24 PXT1 STOX2 C9 CAPN12 SYNE2 TFEC RAD51 FAM111B TCEAL1 PBX4 ATP6V0D2 NPIPB2 CXCL14 KIF5C APOL1 SLC12A1 RRAD SHBG DYNLRB1 H4C4 C4orf36 SYCP2L MAFF PTPRN2 RAC3 HAPLN1 ACER1 CCDC180 CSTB PHETA2 HRH4 EXO1 TTC31 MAB21L3 NDUFC2-KCTD14 JMJD7 SULF1 RIPOR3 DAB1 BMP3 ZMAT1 TRIM34 SAMD11 DHRS11 PLEKHA4 ZNF385A PLK1 NUTM2E KIF2C BSN BRCA2 SYNDIG1 CALCRL BAAT C11orf87 ATOH8 PTPRE TRPC6 ADAMTS1 ZNF195 PAG1 SMAD6 TSN RNF41 TMEM158 RMND5A GPRC5B C2orf66 NEB NR5A2 CUZD1 GPR137C KIF18A EIF3E TGFB3 WDR62 CGB5 RSRC1 IRF6 PNPLA7 DLGAP1 YPEL2 SPRED3 ADGRL2 TRPM6 HACD2 KCNK6 CPA3 MMS22L CAMK1G SMIM39 HS1BP3 CORIN NKX6-2 PAPPA2 LEPROT FER1L6 TSPOAP1 ROPN1 KCNJ8 ANKRD10 SCN4B ARMCX2 AOC2 LMO7 CDKN3 OR2AE1 SMIM43 PLN ITGA1 ROBO2 CLEC18B CCDC158 SGO2 PCDHA6 HSPB3 TTC33 KRTAP1-5 EXOC6 ADNP ZBTB12 HORMAD1 CCSAP ELOVL2 ADSS1 PRCD CRYAB GPR39 TMEM200B ATP10A GPR156 NFIB PIM2 AJAP1 CTSK CLEC1A NCKAP1L SOAT2 ZNF559 ZNF860 ROS1 HEY1 NTRK2 NPR3 NPTXR TMPO BST2 ACP3 YIPF7 LAYN ZNF85 DES HJURP CDK3 FAM43B PPARGC1A KSR2 CES1 CPE RENBP ARHGAP9 DIP2C NR2F1 PLCL2 WNT2 KRT33B KRT19 GNAT3 MST1 RP9 CD82 KNDC1 NECTIN4 FTCDNL1 ADRA1D ZNF530 ANGPTL2 ALDH1A2 IRAG1 LRCOL1 ZBTB38 CARMIL2 SORBS2 OR2B2 MAGED4B TCEAL9 XRCC2 LIPE SLC25A29 CC2D2B SLITRK1 CHST2 CLU CD22 EPCAM TEC ANGPTL4 TNNC2 CTSC CCDC169 VWF TTC36 MAP7D2 ZBED2 KIF20A LIN9 ISG20 ZSWIM4 SCNN1D HSPA6 IER3IP1 DEDD2 LYPD5 UNG B2M GSTT2 APOD SLC18A2 SLC6A4 OXTR GPR34 ROBO4 PMEPA1 SZRD1 TMEM200A ZNF423 CAMK4 CLEC3B NEK7 CFAP141 CCDC80 DTWD2 ENTPD1 LZTS1 EMP1 KRT86 CDCA2 XG OSR2 SLC22A3 ZNF662 RAD1 CAPN8 RHOU FAT3 ZBTB1 SPTB ANO1 PITPNA ASB2 LEKR1 VDR MELK GRAMD2B CTAGE4 SYT15 RNF150 RTKN2 GUCY1A2 ERI1 EFS KYNU C10orf67 SUV39H1 CRCP RAPH1 PEAK3 DKK1 CDC45 RALB ESM1 IL18 FAT4 AGBL2 CYP1B1 ACP5 HKDC1 MRTFB UQCRHL ATP1A3 TG ABHD16A H2AC15 TVP23A GPX1 MRPL10 DUSP26 LIPT1 PRAG1 HBE1 AKAP7 LIMCH1 FAM20A CTAGE6 CENPE GABRA5 WNT7B CCDC148 CLDN4 KANK4 NCR3LG1 PRR13 H2BC17 CEBPD TMEM119 PXYLP1 ELAVL2 SYT7 TICRR COL3A1 PREX2 OTOGL ZNF792 ASPM TSPAN15 FAM217B BDNF LGR5 NRXN2 NEK2 TPH1 WNT2B VWCE ZNF333 STIL CD101 CEMP1 EYS ALDH3A1 NREP LDB3 CYP27C1 NTN4 PTGIS SPON2 CLIC3 ANKDD1A HPX KIAA1191 BTN3A3 CLUL1 MCM10 DEPDC4 C9orf152 ASB1 VXN POLD3 ABCG4 COL10A1 HSPB7 ZNF620 LPXN GRID1 TNFAIP6 KCND1 NTN1 UNC13A CIMAP3 RASSF1 PSG11 F2RL1 IL1A CDC20 STK32A CEP78 NDRG1 GRIN2A POLE2 LRGUK LYPD6B SGCG TSHR SLC7A3 GALNT16 CASP1 GRPR PFKFB1 ABCG2 FBXO32 SPP1 INSC NKX6-1 CDH2 CAB39 FSD2 ALOX12 PYCR1 PPP2R2B NUDCD2 MAD2L1 RAB37 CSKMT DRC4 CTAGE1 ANKRD29 FOXO1 HES6 GGT1 HASPIN TRIM43B H3C10 H3C12 RASGRF1 COMMD5 GPR160 ARF1 NGFR RADX CHRNB1 ALX1 HOGA1 EME1 TRIM74 COL11A1 PDE5A SLC6A15 BAIAP3 NHLRC2 ADGRF4 DNAH8 WFDC1 EXTL1 ASS1 METTL24 CYP3A7 LRRC32 HCN4 PTRHD1 SLC38A2 TSPAN32 SGPP2 ADGRG1 ZNF596 SLITRK6 CHAD SUMO1 IFIT2 HNRNPA1L3 RAD54L CFAP53 KIF20B SPMIP6 PALD1 CASTOR1 MGP KIFC1 NRROS GPR68 PKMYT1 PKD1L2 SLC9A1 IMPA2 RGS7BP TEN1 TRIM67 NT5C2 TAF7L AMPD3 SLC17A9 ZNF774 MCC POC1A TUBB2B H1-2 TC2N NLRP10 RASGEF1A TFAP2C PBRM1 H4C12 NBL1 WDR1 VNN1 BUB1 H1-3 ZNF726 H3C4 GAL IL1RAPL1 LGALS2 ANKRD33B KIAA1958 SLC13A4 SHROOM2 ZNF492 ITGBL1 C6orf58 NPIPA5 MATCAP1 TSPAN8 C19orf38 CYP2D6 VAMP1 NFKBIE LRRN3 CYP2E1 SLC31A2 PRR16 CENPS-CORT PCGF3 ADGRF3 SNURF CFAP298-TCP10L CXCL5 CSRNP3 RASGRF2 TNFRSF14 SLC25A24 ACADSB CHMP4C TNFSF13B ERBB4 H3C2 TIGAR MRPL30 OVOL1 TMEM38A PSME3IP1 NEDD1 APOC1 ZNF692 ADGRF5 CPNE8 PRSS35 SLCO2B1 ELN HROB IL1R1 KRT34 SRCAP DMWD FBXO43 CLEC12B LYPD3 CD200R1 MKX CXCL6 KLF17 PEBP4 B3GALT5 CDA
